Paper: PMC11231957
Gene lists read by software from the paper's tables and supplementary files (Rummagene). Names were converted to human gene symbols, whatever the organism studied; row order is not kept.

Column: mmc10.xlsx-Sheet1-Supplementary_Table_S9_Fold_change_values_for_the_9_HRRS_genes_across_the_4_cell_lines
Genes (9): AKTIP, ANGPT2, CAMK2N2, EGFR, EGLN1, IFNG, PIK3R2, PRKCB, SERPINE1

Column: mmc11.xlsx-Sheet1-Supplementary_Table_S10_DEGs_between_high_and_low-risk_groups
Genes (713): ABCA8, ABCC2, ABCC9, ABCD2, ACAN, ACHE, ACOD1, ACVR1C, ADAM30, ADAMTS12, ADAMTS5, ADD2, ADGRG5, ADGRL3, ADGRV1, AICDA, AKAIN1, AKAP12, AKNAD1, AKR1C8, ALOX12B, ALOXE3, ALPK3, ANGPTL6, ANKRD31, ANKRD55, ANO7, AOAH, APCDD1L, APOBEC3H, APOC2, ARFGEF3, ARHGAP15, ASB4, ASGR2, ATOH8, ATP6V0A4, AZU1, B3GAT1, B3GAT2, BCL2L14, BCO1, BFSP2, BIRC7, BMP15, BMPR1B, BOD1L2, BTBD8, BTLA, BTNL3, BTNL9, C10orf105, C10orf53, C10orf62, C19orf38, C4orf50, C5orf46, C7, C8G, CACNA1B, CACNA1C, CACNA1H, CACNA1I, CADM1, CAMK2N2, CAMP, CAPN6, CASP5, CATSPERT, CCDC141, CCDC144A, CCDC42, CCDC87, CCER2, CCL1, CCL13, CCL19, CCL23, CCL25, CCR2, CCR9, CCRL2, CCSER1, CD19, CD1B, CD1E, CD209, CD22, CD244, CD300LF, CD33, CD38, CD3G, CD6, CD68, CD72, CD79B, CD80, CD8A, CDH23, CDH8, CDKL2, CEACAM20, CEACAM21, CEACAM4, CEBPE, CELA2A, CELA2B, CELF6, CFAP161, CFAP73, CFHR3, CHAT, CHGB, CHIT1, CHRM3, CHRNA3, CHST13, CLDND2, CLEC10A, CLEC12A, CLEC4C, CLEC4E, CLEC4G, CLEC6A, CLEC9A, CLNK, CLPSL1, CLSTN2, CNR1, CNR2, CNTN1, COL24A1, COL25A1, CORO2B, COX6A2, CPNE6, CR1L, CRACD, CRB2, CREG2, CRHR2, CRISPLD1, CRPPA, CRTAM, CRYAA, CRYBG3, CSMD3, CSRNP3, CST8, CT83, CTLA4, CTRL, CWH43, CXCR3, CXCR6, CXorf49B, CXorf65, CYP4B1, CYP51A1, CYP7A1, CYSLTR1, CYSLTR2, DAAM2, DAB1, DACH1, DACT1, DCANP1, DCLK3, DCSTAMP, DDO, DEFB131B, DLG2, DLGAP1, DLGAP2, DNAH11, DNAJC5B, DOK6, DPEP2, DPEP3, DRGX, DYNC1I1, EBI3, EDDM3A, EDIL3, EDN3, EFR3B, EGF, ELAVL4, ELOA2, ELSPBP1, EML1, ENDOU, ENHO, ENPEP, ENPP7, EOMES, EPHA6, EPHA7, EPHX4, EPO, ERAS, ERFL, ETNPPL, EVX2, EXOC3L4, FADS6, FAM107A, FAM13C, FAM163B, FAM169A, FAM170B, FAM171B, FAM187B, FAM217A, FASLG, FBN2, FBXW12, FCGR1A, FCRL3, FCRL6, FFAR4, FGD2, FIGN, FITM1, FLT3, FNDC1, FOXP2, FPGT-TNNI3K, FRMD3, FRRS1, FSD1, FSIP2, FSTL5, FUT7, FXYD2, FXYD7, FZD3, GAB3, GABRR2, GADL1, GAL3ST2, GALNT13, GALNT15, GALNT4, GCOM1, GFAP, GHRL, GHSR, GIMAP1, GIMAP5, GLYATL1B, GNG8, GNGT2, GOLGA6L10, GOLGA6L2, GOLGA6L4, GOLGA8K, GOLGA8M, GOLGA8Q, GOLGA8R, GPBAR1, GPR101, GPR179, GPR18, GPR25, GPR31, GPR62, GRAP2, GREB1L, GRIA3, GRIK2, GRIN3A, GRM3, GSTT2, GTSF1L, GUCY2D, GULP1, GZMH, GZMK, GZMM, H2AC4, H3-4, H3C3, H4C2, H4C6, HAMP, HCRT, HEATR9, HECW1, HES3, HIGD2B, HMHB1, HMX2, HOXA6, HRH4, HTRA4, ICOS, IDO2, IFI30, IFITM10, IFNG, IFNL1, IFNL3, IGF2BP3, IGFBPL1, IGSF6, IL12B, IL12RB1, IL21, IL21R, IL27, IL2RA, IMPG1, INSL3, INSYN1, IQCJ, IQCM, ITLN1, IZUMO1R, JAKMIP1, JAKMIP3, JAML, JPH3, KANK4, KCNA10, KCNH3, KCNH4, KCNIP1, KCNIP3, KCNJ10, KCNMA1, KCNT2, KEL, KHDC3L, KIAA1549, KIF19, KIF25, KIF5A, KIF6, KL, KLF1, KLHL11, KLHL31, KLRC2, KLRD1, KLRF1, KPLCE, KRT222, KRTAP19-1, KY, LAG3, LCE3A, LCN6, LDHAL6B, LDHC, LGALS2, LGALS9C, LHFPL4, LHX4, LILRA1, LILRA4, LILRA6, LILRB1, LILRB2, LILRB4, LILRB5, LIN28A, LINGO1, LIPJ, LMOD2, LPAR4, LRP4, LRRC15, LRRC66, LRRC73, LRRC74A, LRRTM4, LTA, LY86, LY9, LYPD2, LYZL4, MAB21L3, MAGEA10, MAGEB2, MAP10, MAP4K1, MAPK4, MATN4, MEI1, MEP1A, MFAP3L, MINAR1, MLNR, MMP16, MPDZ, MS4A1, MS4A12, MS4A4E, MSANTD3-TMEFF1, MSX2, MTNR1A, MYBPC2, MYH15, MYH7, MYL11, MYO3B, MYOM2, MYOZ3, NAALAD2, NAV3, NBEA, NCAN, NCF1, NCR1, NEB, NEURL3, NEUROG3, NHSL2, NIBAN3, NKAIN1, NOMO3, NOTCH2NLA, NOTO, NOX5, NPIPB4, NPIPB8, NPTX1, NPY4R, NRG4, NT5C1A, NTMT2, NTSR2, NUGGC, NXPE2, OCM, OGDHL, OPN3, OPN5, OPRK1, OR10P1, OR1G1, OR1J2, OR1L8, OR2AE1, OR2B2, OR2B6, OR2I1, OR52N4, OR52W1, OR5B2, OR5M11, OR6J1, OR7G2, OTOA, OTOF, OTX2, P2RX5, P2RY12, P2RY13, PALM2AKAP2, PAPPA, PBOV1, PCDHA2, PCDHA4, PCDHA8, PCDHAC2, PCDHB11, PCDHB13, PCDHB6, PCDHGA10, PCDHGA11, PCDHGA12, PCDHGB3, PCDHGB5, PCDHGB6, PCDHGB7, PCDHGC3, PCDHGC4, PCSK1, PDCD1, PDE3A, PDE4C, PDE7B, PDGFD, PDZD9, PEAK3, PEAR1, PGK2, PINLYP, PIPOX, PKNOX2, PLA1A, PLA2G1B, PLA2G2D, PLA2G4A, PLA2G4C, PLAAT2, PLAAT5, PLAC8, PLD4, PLK5, PLP1, PLPPR4, PLSCR2, PNPLA3, PNPLA5, POLN, PON1, PON3, PPIAL4G, PPP1R2C, PRAM1, PRAP1, PRKAA2, PRKCB, PRKCG, PRLHR, PROK2, PRSS2, PRTG, PSMA8, PTCRA, PTGS2, PTHLH, PTPRD, PTPRN, PXDNL, PYHIN1, RAB33A, RAB37, RAB6D, RAD21L1, RAG1, RAPH1, RBP3, RCOR2, REL, RGS17, RGSL1, RIMKLA, RNASE3, RNF128, RNF182, ROBO2, RORA, ROS1, RSPO4, RTBDN, RUFY4, S100A7A, S100Z, SAMD3, SBK3, SCAND3, SCG2, SCGB1C1, SCIMP, SCML4, SCN2A, SCT, SCUBE1, SEC14L4, SEMA6A, SERPINA3, SERPINE3, SFTPB, SH2D1A, SHANK2, SHD, SHPRH, SIGLEC1, SIGLEC10, SIGLEC12, SIGLEC7, SIGLEC8, SIRPB1, SIRPD, SIRPG, SIT1, SKOR2, SLA2, SLAMF1, SLAMF6, SLC10A4, SLC15A1, SLC16A4, SLC16A7, SLC18A2, SLC2A13, SLC30A10, SLC45A2, SLC5A4, SLC6A12, SLC6A15, SLC7A2, SLC7A4, SLCO1C1, SLFN12L, SLFN14, SLN, SMTNL1, SNPH, SNX20, SOWAHA, SP140, SPATA31G1, SPDYE2, SPIB, SPMAP2L, SPNS3, SPTB, SPX, SSTR3, SSTR4, ST8SIA6, STEAP4, STK31, STK32A, STPG2, SULT1C4, SULT4A1, SUN5, SVEP1, SYCE2, SYT1, SYT16, TAS2R10, TAS2R3, TAS2R38, TBC1D10C, TBX21, TBX4, TCERG1L, TCHH, TCL1A, TEDDM1, TESPA1, TET1, TEX101, TFEC, TGM7, TICAM2, TIFAB, TIGIT, TIMD4, TIMP3, TLL1, TLR10, TLR7, TLR8, TMC1, TMEM150B, TMEM244, TMEM278, TMEM31, TMEM95, TNFRSF11B, TNFRSF13B, TNFRSF9, TNFSF11, TNNI2, TNNI3, TOGARAM2, TPPP2, TRAM1L1, TRARG1, TRAT1, TREM1, TRHR, TRIM54, TRIM9, TRPC7, TSGA10IP, TSPAN16, TSSK1B, TTBK1, TTC16, TTC24, TUBB1, TUBB3, UBASH3A, UBD, UNC13A, UNC93A, UPB1, USP37, UTF1, VENTX, VGLL3, WFDC12, WFDC3, WIF1, WNT16, XIRP1, ZBED6, ZBP1, ZC3H11B, ZC3H12D, ZFHX4, ZFPM2, ZNF285, ZNF491, ZNF660, ZNF683, ZNF729, ZNF831, ZNRF3, ZP1, ZSCAN23, ZSCAN4, ZSWIM5

Column: mmc12.xlsx-Sheet1-Supplementary_Table_S11_The_overlapped_genes_bwtween_DEGs_and_the_genes_in_dataset_GSE113005
Genes (210): ABCC2, ACVR1C, ADAMTS12, ADAMTS5, ADGRG5, ADGRL3, ADGRV1, AKAP12, ALPK3, ANKRD31, ANO7, ARFGEF3, ASGR2, BCL2L14, BMPR1B, C8G, CADM1, CAMK2N2, CASP5, CATSPERT, CCDC141, CCDC144A, CCDC87, CCRL2, CCSER1, CD38, CD72, CD8A, CHRM3, CHST13, CNR1, CNTN1, COL24A1, CRISPLD1, CRYBG3, CSMD3, CSRNP3, CYP51A1, DAAM2, DDO, DLG2, DNAH11, DYNC1I1, EBI3, EDIL3, EGF, EML1, ENPEP, EOMES, EPHA6, EPHX4, EXOC3L4, FAM13C, FAM169A, FAM171B, FBN2, FFAR4, FIGN, FOXP2, FRMD3, FRRS1, FSD1, FSIP2, FSTL5, FZD3, GABRR2, GALNT13, GALNT4, GOLGA6L10, GOLGA6L4, GOLGA8K, GOLGA8M, GREB1L, GRIA3, GRIK2, GULP1, H3C3, HECW1, HOXA6, IGF2BP3, JAML, KCNT2, KIAA1549, KIF5A, KL, KLHL11, KLHL31, KLRC2, KLRD1, KLRF1, LAG3, LGALS2, LHX4, LRP4, LRRTM4, MAB21L3, MAGEB2, MAP10, MEI1, MEP1A, MMP16, MPDZ, MYOZ3, NAALAD2, NAV3, NBEA, NCF1, NEB, NEURL3, NOMO3, NPIPB4, NTMT2, OGDHL, OPN3, OR2B6, PAPPA, PCDHA4, PCDHB11, PCDHB13, PCDHGA10, PCDHGB5, PCDHGB6, PCDHGC3, PDE3A, PDE4C, PDE7B, PDGFD, PEAR1, PIPOX, PLA1A, PLA2G4A, PLA2G4C, PLAC8, PLK5, PNPLA3, POLN, PON1, PON3, PRKAA2, PRTG, PTGS2, PTHLH, RAB37, RAG1, RAPH1, RCOR2, REL, RGS17, RIMKLA, RNF128, ROBO2, RORA, ROS1, SBK3, SCAND3, SEMA6A, SHANK2, SHPRH, SLC10A4, SLC15A1, SLC16A4, SLC16A7, SLC2A13, SLC30A10, SLC7A2, SP140, SPTB, SPX, STEAP4, STK31, STK32A, SULT1C4, SVEP1, SYT1, SYT16, TAS2R3, TAS2R38, TBX4, TET1, TFEC, TIGIT, TIMD4, TIMP3, TLL1, TMEM150B, TNFRSF11B, TNFRSF9, TNFSF11, TOGARAM2, TRAM1L1, TRIM54, TRIM9, TUBB1, TUBB3, UNC93A, UPB1, USP37, VGLL3, WFDC3, ZBED6, ZC3H11B, ZC3H12D, ZFHX4, ZNF285, ZNF491, ZNF660, ZNRF3, ZP1, ZSCAN23, ZSWIM5

Column: mmc6.xlsx-Sheet1-Supplementary_Table_S5_The_list_of_cervical_cancer_prognostic_genes_and_their_single_factor_Cox_analysis_results
Genes (2303): A4GNT, AARD, AASDHPPT, ABCA2, ABCA7, ABCA8, ABCB10, ABCB6, ABHD11, ABHD14B, ABI3, ABL2, ABT1, ABTB1, ACAA2, ACACA, ACAD9, ACADS, ACAP1, ACBD3, ACCSL, ACKR3, ACLY, ACOT12, ACOT4, ACOT6, ACP5, ACRV1, ACSM4, ACTL7B, ACTL9, ACTR2, ACTR3, ACY3, ACYP1, ADAM12, ADAM17, ADAM21, ADAM7, ADAM9, ADAMTS12, ADAMTS18, ADAMTS19, ADAMTS3, ADAMTS5, ADAMTS8, ADAMTS9, ADAP1, ADCY1, ADCY7, ADD2, ADGRA2, ADGRF5, ADGRG5, ADGRL3, ADNP2, ADPRM, ADRM1, AFDN, AFF4, AGAP1, AGAP2, AGFG2, AGO3, AGPAT4, AHNAK, AIDA, AIF1, AIG1, AJAP1, AK1, AK4, AKAP11, AKAP8, AKIRIN1, AKNA, AKR1A1, AKTIP, ALDH2, ALDH3A1, ALDH4A1, ALDOC, ALKBH2, ALKBH4, ALOX12B, ALOXE3, ALYREF, AMDHD2, AMOTL1, ANAPC1, ANAPC2, ANAPC5, ANGPT2, ANGPTL2, ANGPTL4, ANGPTL5, ANGPTL6, ANKEF1, ANKFN1, ANKRD22, ANKRD23, ANKRD30BL, ANKRD31, ANKRD34B, ANKRD37, ANKRD60, ANKRD7, ANO6, ANO7, ANO9, ANP32B, ANXA2R, AOAH, AOC3, APBA1, APBB1IP, APCDD1L, APEX2, APH1A, APOBEC3B, APOBEC3C, APOBEC3D, APOBEC3F, APOBEC3G, APOBEC3H, APOBR, APOC1, APOC2, APOL3, APOM, APP, APTX, ARF1, ARHGAP15, ARHGAP26, ARHGAP35, ARHGAP4, ARHGAP9, ARHGEF17, ARHGEF2, ARHGEF28, ARHGEF33, ARID3B, ARL2BP, ARL6IP6, ARL8A, ARMC5, ARMCX1, ARMCX2, ARMH1, ARMH4, ARNT, ARPP19, ARRB2, ARRDC2, ARRDC5, ARSL, AS3MT, ASAP2, ASB6, ASCC3, ASCL2, ASCL5, ASF1B, ASGR2, ASH1L, ASMTL, ASPRV1, ATF1, ATF6, ATG5, ATP11A, ATP12A, ATP13A3, ATP1B3, ATP2A1, ATP2A3, ATP2B4, ATP5PO, ATP6AP1, AURKB, AVL9, AZIN1, B3GALNT2, B9D2, BACE2, BAG1, BANP, BATF, BAZ2A, BBLN, BBS2, BCL2L14, BCL9, BCL9L, BDH1, BHLHA15, BICD1, BIN2, BLCAP, BLID, BLOC1S1, BMP10, BMP6, BMX, BORCS6, BPIFA3, BPIFB6, BPNT2, BRI3, BRICD5, BRME1, BTBD19, BTF3, BTK, BTNL2, BTNL8, C11orf65, C11orf86, C16orf78, C16orf96, C19orf25, C19orf38, C1GALT1, C1QA, C1QB, C1QC, C1orf162, C1orf74, C3orf18, C3orf62, C5AR1, C6orf120, C6orf136, C6orf58, C8G, C8orf34, C8orf48, C9orf57, C9orf78, CACNA1C, CACNA2D4, CACNG7, CADM2, CALHM6, CALML6, CAMK1G, CAMK2N2, CAMSAP2, CAP1, CAP2, CAPZA2, CARD19, CASQ2, CATSPERT, CAVIN4, CBL, CBLIF, CC2D1A, CCDC116, CCDC126, CCDC169, CCDC172, CCDC183, CCDC184, CCDC198, CCDC34, CCDC70, CCDC89, CCER2, CCHCR1, CCIN, CCL17, CCL19, CCL22, CCL5, CCNH, CCNO, CCR5, CCR7, CCRL2, CCT6A, CCZ1, CD1A, CD1B, CD1C, CD1E, CD2, CD207, CD209, CD24, CD244, CD247, CD27, CD2AP, CD2BP2, CD300A, CD300LF, CD33, CD37, CD38, CD3D, CD3E, CD3G, CD46, CD48, CD52, CD53, CD6, CD68, CD7, CD72, CD74, CD86, CD8A, CD96, CDC25B, CDC25C, CDC27, CDC40, CDC42, CDC42EP4, CDC45, CDC73, CDH10, CDH2, CDIP1, CDIPT, CDK5RAP3, CDK6, CDK8, CDKL1, CDKL2, CDT1, CEACAM21, CEACAM4, CELA2A, CELA2B, CELSR1, CENPH, CENPM, CENPS, CEP126, CEP131, CEP15, CEP170, CERCAM, CERS2, CERS4, CETN2, CFAP119, CFAP300, CFAP73, CFC1B, CFHR2, CFI, CFP, CGB3, CGB5, CHAF1A, CHAF1B, CHCHD1, CHCHD10, CHCHD6, CHIT1, CHKB, CHL1, CHMP7, CHRM2, CHRNA10, CHTF18, CIAO3, CIITA, CIMAP1B, CIRBP, CIROZ, CISD1, CKLF, CKMT1A, CLCNKB, CLDN12, CLDN6, CLDND2, CLEC10A, CLEC12A, CLEC2B, CLEC2D, CLEC4A, CLEC9A, CLIC4, CLK3, CLN3, CLNK, CLPP, CLTA, CLTC, CLTCL1, CLVS1, CMTR2, CNGB3, CNIH1, CNIH3, CNIH4, CNOT3, CNRIP1, CNTROB, COG3, COG6, COL28A1, COL4A1, COL4A2, COL5A2, COLEC10, COMMD4, COMMD9, COPA, COPE, COPG2, COQ4, CORO1A, CORO7, CORT, COX4I1, COX6A1, COX6A2, COX7B, CPE, CPEB2, CPLANE2, CPLX1, CPN2, CPNE4, CPNE7, CPT1A, CPXM2, CRACR2A, CRADD, CRIP1, CRP, CRPPA, CRTAM, CRYBB3, CRYBG3, CSF2RB, CSN2, CSNK2B, CSRNP2, CST7, CST8, CT83, CTBP2, CTDNEP1, CTIF, CTLA4, CTPS2, CTRB1, CTRB2, CTRL, CTSD, CTSH, CTXN2, CUL5, CUX2, CUZD1, CWF19L1, CWH43, CX3CL1, CXCL16, CXCL2, CXCL3, CXCL8, CXCL9, CXCR3, CXCR6, CXorf65, CYBB, CYBC1, CYP11B2, CYP26A1, CYP3A43, CYP4F12, CYP51A1, CYTIP, CYTL1, DAAM2, DAB1, DCAF8L2, DCBLD1, DCLK3, DCLRE1C, DCPH1, DDA1, DDI1, DDIT4, DDOST, DDX1, DDX11, DDX18, DDX39A, DDX49, DEAF1, DECR1, DEF6, DEFB105A, DEFB127, DEFB4A, DENND1C, DERL3, DGKK, DGKZ, DGLUCY, DHCR7, DHRS4L2, DHRS7B, DIP2C, DIXDC1, DLG2, DMAP1, DMBT1, DMRTC1B, DNAH9, DNAJB12, DNAJC10, DNAJC14, DNAJC16, DNASE1L2, DNASE2, DOCK1, DOCK7, DOK1, DOK2, DOK3, DPEP2, DPH7, DPM2, DPP7, DPY19L4, DPYSL2, DRICH1, DRP2, DSE, DSG2, DSTYK, DUS3L, DYNC1I2, DYNC1LI2, DYNC2I2, DYNLT2B, E2F1, E4F1, EAF2, EBPL, ECI1, EDA, EDA2R, EDEM3, EDF1, EDN3, EEFSEC, EEIG1, EFEMP2, EFNA1, EFNB2, EFR3A, EGFR, EGLN1, EHBP1, EIF2AK4, EIF3C, EIF5AL1, ELAVL4, ELF1, ELK3, ELMOD1, ELOA, ELOA2, ELOB, ELOF1, ELOVL1, ELP5, EMC1, EMC9, ENAH, ENOX1, ENPEP, ENPP5, ENTREP2, EOLA1, EPB41L5, EPHA5, EPHB6, EPRS1, EPS15, EREG, ERG, ERICH2, ERLEC1, ERO1A, ERRFI1, ERVV-1, ESD, ESM1, ETFB, ETV7, EVI2A, EXOC5, EXOSC2, EXT2, EZH2, F8A1, FADD, FAHD1, FAHD2A, FAM110B, FAM120B, FAM124B, FAM163B, FAM193B, FAM220A, FAM227B, FAM228B, FAM32A, FAM50A, FAM76B, FAM78B, FAM9A, FAN1, FANCG, FASLG, FASN, FBLIM1, FBRSL1, FBXL16, FBXL18, FBXL19, FBXL7, FBXO11, FBXO17, FBXO25, FBXW5, FCAR, FCER1G, FCGR1A, FCN3, FCRL3, FCRLB, FERMT3, FEZ2, FFAR4, FGD2, FGD3, FGF12, FGF23, FGF4, FGF9, FGG, FGL2, FITM1, FKBP14, FKBP1C, FKBP6, FKBP9, FLACC1, FLT3LG, FMN2, FMOD, FN1, FNBP1L, FNDC3A, FNDC3B, FNDC4, FOXD1, FOXD3, FOXJ3, FOXN1, FOXP3, FRAT1, FRAT2, FRMPD1, FSTL1, FSTL3, FSTL5, FUNDC2, FURIN, FUT7, FUT9, FXYD3, FZD4, FZR1, G2E3, GAB3, GABRB3, GABRR2, GAD2, GADD45G, GAL3ST4, GALK2, GALNT13, GALNT2, GALNT3, GALNT7, GALNT8, GALP, GAP43, GAPDHS, GARIN2, GARRE1, GART, GATD1, GBE1, GBP2, GBP5, GCDH, GCG, GCH1, GCM1, GDAP1, GFI1, GFRA2, GFRAL, GGA2, GGCX, GGPS1, GHRL, GHSR, GIMAP4, GIMAP7, GIMAP8, GINM1, GINS2, GIT1, GJA1, GLA, GLDN, GLG1, GLRA3, GLT8D2, GLTP, GMFB, GMFG, GMIP, GMNN, GMPPA, GNA12, GNB1, GNG11, GNG8, GNGT2, GNLY, GNMT, GNPAT, GOLGA6L10, GON7, GOPC, GOT1, GP5, GPA33, GPATCH2, GPBAR1, GPCPD1, GPIHBP1, GPR139, GPR173, GPR180, GPR82, GPX1, GPX4, GREB1, GREB1L, GRIA1, GRIA3, GRK6, GSTM4, GTF2H5, GTF2I, GTF3C5, GTSF1L, GUCA2B, GXYLT1, GYPA, GYS2, GZF1, GZMA, GZMB, GZMH, GZMK, GZMM, H1-10, H1-2, H2AB3, H2AC11, H2AC12, H2AZ2, H2BC11, H2BC12, H2BC15, H2BC17, H2BC5, H3C10, H3C4, H3C7, H3C8, H3Y1, H3Y2, H4C9, H6PD, HACD4, HAGH, HAMP, HAO1, HAPLN3, HAUS7, HAVCR2, HCK, HCST, HDAC10, HDHD2, HDHD3, HDIP1, HEATR1, HEATR9, HECW1, HENMT1, HERC3, HESX1, HEXD, HEYL, HGS, HHEX, HHIPL1, HIF1A, HIGD2A, HINT2, HINT3, HIPK2, HIVEP2, HK2, HLA-DMA, HLA-DMB, HLA-DPA1, HLA-DPB1, HLA-DQA1, HLA-DQB1, HLA-DQB2, HLA-DRA, HLA-DRB1, HLA-E, HLF, HMCES, HMG20A, HMG20B, HMGCR, HMGCS1, HMGN3, HMX3, HORMAD1, HOXA1, HOXA6, HOXA9, HOXC12, HPS1, HR, HRAS, HSD17B10, HSD17B12, HSD3B7, HSPA2, HSPG2, HTR2A, HTRA3, HUS1, HYCC1, HYOU1, IAPP, IARS2, IBTK, ICOS, ID2, IDH3G, IDI1, IDO1, IFI30, IFI35, IFITM10, IFNA17, IFNA2, IFNA21, IFNG, IFT70A, IGDCC4, IGF1R, IGF2, IGF2R, IGFLR1, IGFN1, IGSF6, IGSF8, IKZF3, IL10RA, IL12RB1, IL17C, IL18BP, IL18RAP, IL1A, IL1B, IL20, IL21R, IL22RA2, IL27, IL2RA, IL2RG, IL3RA, IMPACT, INO80C, INO80E, INPP1, INPP5K, INSIG2, INSL3, INTS10, INTS3, INTS9, IQCF5, IQGAP1, IRF8, IRGQ, IRS1, ISCU, ISG20, ISOC2, ISY1, ITCH, ITFG1, ITGA10, ITGA5, ITGAE, ITGAL, ITGB1, ITM2A, IZUMO4, JAK3, JAKMIP1, JAML, JRKL, JUN, JUND, KAT8, KATNB1, KATNBL1, KBTBD6, KBTBD7, KCNA4, KCNAB2, KCND2, KCNE5, KCNG1, KCNG2, KCNJ10, KCNJ6, KCNK15, KCNK5, KCNS2, KCNT2, KCTD13, KDELR2, KDM4E, KDM4F, KDM5B, KDM8, KEAP1, KGD4, KIDINS220, KIF1B, KIF22, KIF24, KIF26B, KIF3C, KIRREL1, KIZ, KLF1, KLF4, KLF6, KLF7, KLHDC3, KLHL12, KLHL20, KLHL28, KLHL36, KLRB1, KLRC2, KLRK1, KNCN, KPNA3, KRABD5, KRT81, KRTAP20-4, KRTAP23-1, L1TD1, L3MBTL2, LAG3, LAGE3, LAMC1, LAMTOR4, LAPTM4A, LAPTM5, LARP4, LAT, LAT2, LATS1, LATS2, LCE1C, LCK, LCT, LDB2, LDLR, LEPR, LEPROT, LEUTX, LGALS2, LGALS9, LGALS9C, LHX2, LIF, LILRA4, LILRA6, LILRB2, LILRB3, LILRB4, LILRB5, LIMS1, LIPG, LIPI, LMAN1, LMF2, LMNTD1, LONP2, LOXL2, LPGAT1, LPO, LRCH1, LRFN3, LRP11, LRP5, LRRC10, LRRC36, LRRC3B, LRRC40, LRRC41, LRRTM1, LRRTM4, LSM14A, LSM3, LSM7, LSP1, LSS, LST1, LTA, LTAP1, LTN1, LUZP1, LY6H, LY86, LYN, LYPD5, LYSMD1, LYZ, LZTR1, M1AP, MAFA, MAFK, MAGEA1, MAGEA11, MAGEA9B, MAGEB18, MAGEB3, MAGEC3, MAGEE2, MAJIN, MAMDC2, MAN2A1, MANEA, MAP10, MAP2K1, MAP2K2, MAP2K7, MAP3K14, MAP3K21, MAP3K4, MAP4K1, MAP4K3, MAP7, MAPK4, MAPK6, MARCHF11, MARCHF2, MARK2, MARK4, MATN3, MAX, MBD1, MBD3L2, MBD3L2B, MBD3L3, MBD3L4, MBD3L5, MBD5, MCAM, MCFD2, MCM2, MCM5, MCM7, MCOLN1, MCOLN2, MCTP2, MCTS2, MED11, MED27, MEDAG, MEI1, MEMO1, MEP1A, MEP1B, MEST, MFAP3, MFAP3L, MFAP5, MFSD2B, MGAT2, MICOS13, MICU1, MIEN1, MIER2, MIGA2, MINAR1, MIOS, MKLN1, MLNR, MMP1, MMP16, MMP2, MMP25, MMP26, MNDA, MOB2, MOB3C, MPDU1, MPEG1, MPND, MPV17L2, MRPL2, MRPL22, MRPL23, MRPL54, MRPS2, MS4A10, MS4A13, MS4A6A, MS4A7, MSANTD3-TMEFF1, MSANTD4, MSMO1, MSRB3, MTCL3, MTF1, MTMR11, MTMR14, MTMR2, MTMR6, MTNR1A, MTPN, MTSS1, MUC4, MUC7, MUL1, MUSK, MXD3, MXRA8, MYEF2, MYH3, MYL5, MYLK3, MYO1E, MYO1F, MYO1G, MYO3A, MYO7A, MYOD1, NAA10, NAA38, NAA60, NAALAD2, NABP2, NACA2, NANOG, NANS, NAP1L4, NARF, NARS2, NBPF14, NCAM1, NCAPH2, NCF1, NCF4, NCKAP1, NCKAP1L, NCR1, NCSTN, NDOR1, NDUFA1, NDUFA11, NDUFA12, NDUFA13, NDUFA2, NDUFA6, NDUFA7, NDUFA8, NDUFB10, NDUFB4, NDUFB6, NDUFB7, NDUFS3, NDUFS6, NDUFS7, NEB, NECTIN3, NEGR1, NEK7, NEUROG2, NFAM1, NFASC, NFAT5, NFATC1, NFATC2IP, NFATC4, NFE2, NFIC, NGFR, NGRN, NID1, NINJ1, NIPSNAP2, NKAIN1, NKG7, NKX2-6, NLRC3, NLRC5, NME2, NME4, NMRAL1, NOC4L, NOL12, NOMO2, NOMO3, NOTCH2, NOTCH2NLA, NOX1, NPEPPS, NPIPA2, NPIPB9, NPL, NPR2, NPTX1, NPY2R, NPY4R, NQO2, NR1H3, NR2C2AP, NRDC, NRGN, NRM, NRP1, NRSN1, NTMT1, NUB1, NUDT1, NUDT15, NUDT18, NUDT2, NUDT8, NUFIP1, NUP58, NUP62CL, NUS1, NXF1, OAZ1, OGG1, OLFM1, OPCML, OPN1LW, OPN3, OPRD1, OR14I1, OR1G1, OR1J2, OR1Q1, OR2B11, OR2B6, OR2F1, OR2F2, OR2G3, OR4C3, OR4D11, OR4K13, OR4Q2, OR51B4, OR51B5, OR51F2, OR51S1, OR56B1, OR5K4, OR5M8, OR6C74, OR6C75, OR6Y1, OR9G1, ORAI1, OSBPL10, OSBPL9, OSGEP, OST4, OTC, OTOG, OTUD7A, OXCT2, OXLD1, P2RY11, P2RY13, P4HA1, P4HA2, P4HA3, PABPN1, PADI4, PAEP, PAIP1, PALS1, PAM, PANX1, PAPPA, PATJ, PAXX, PBX4, PCDH10, PCDH18, PCDH20, PCDHA8, PCDHB12, PCDHB13, PCDHB16, PCDHB2, PCDHB4, PCDHB5, PCDHB6, PCDHGA5, PCDHGB5, PCDHGB7, PCDHGC3, PCDHGC4, PCDHGC5, PCK1, PCLAF, PCMT1, PCNA, PCYOX1, PDCD1, PDE2A, PDE3A, PDE6A, PDE7B, PDF, PDGFD, PDIA6, PDK1, PDYN, PDZD9, PEA15, PEAK3, PEAR1, PEF1, PELP1, PET100, PEX13, PEX3, PGK1, PGM2, PGPEP1L, PHF21A, PHKG2, PI16, PIAS4, PIDD1, PIGF, PIGQ, PIGT, PIH1D2, PIK3AP1, PIK3R2, PILRA, PIM3, PINX1, PIP4K2B, PIP4P2, PIP5K1A, PITRM1, PKD2L1, PKHD1, PLA2G7, PLAAT2, PLAAT4, PLAC1, PLAC8, PLAGL1, PLCXD3, PLD6, PLEKHA8, PLEKHJ1, PLEKHN1, PLEKHO1, PLOD1, PLOD2, PLPP2, PLPPR3, PLPPR4, PMEPA1, PMF1, PMPCA, PMS2, PNLIPRP1, PNPLA2, POFUT1, POLE, POLI, POLL, POLR2H, POLR2J3, POMZP3, PON2, PON3, POP5, POP7, POSTN, POTEC, PPFIA1, PPIAL4G, PPIF, PPIL4, PPM1N, PPME1, PPP1R14A, PPP1R15B, PPP1R27, PPP1R2C, PPP1R3C, PPP1R3E, PPP2R3B, PPP4C, PPP4R3B, PPP4R3C, PPP6R2, PRAM1, PRAMEF1, PRAMEF11, PRAMEF12, PRAMEF14, PRAMEF15, PRAMEF19, PRAMEF2, PRAMEF20, PRAMEF27, PRAMEF33, PRAMEF4, PRAMEF5, PRAMEF6, PRAMEF7, PRAMEF8, PRB4, PRDX2, PREP, PREPL, PREX2, PRF1, PRKAB2, PRKAG3, PRKCB, PRKD3, PRKRIP1, PRLH, PRND, PROB1, PROK2, PROKR2, PROSER1, PROX2, PRPF40B, PRR12, PRR14, PRR22, PRR23B, PRR32, PRRC2C, PRTG, PRUNE2, PSEN2, PSMA2, PSMA5, PSMB10, PSMB11, PSMB3, PSMB6, PSMB7, PSMC3, PSMC5, PSMD13, PSMD9, PSME1, PSME2, PSME3, PSMG4, PSPN, PSTPIP1, PTCHD3, PTCRA, PTGDR2, PTGER4, PTGES2, PTGFR, PTGFRN, PTHLH, PTK2B, PTP4A1, PTPA, PTPN11, PTPN12, PTPN14, PTPN18, PTPN6, PTPN7, PTPRB, PTPRN, PTTG1, PTX3, PUS10, PVRIG, PXDN, PYCARD, PYHIN1, PYY, QSOX1, QTRT1, R3HCC1, RAB11B, RAB11FIP2, RAB1A, RAB26, RAB33A, RAB37, RAB3GAP2, RAB4B, RAB5B, RAB6A, RAB6C, RABGEF1, RABL2A, RABL6, RAD21L1, RAD50, RAD9A, RAD9B, RAG1, RALBP1, RALGDS, RALGPS2, RAMP3, RANBP3, RANGRF, RAP1B, RASAL2, RASAL3, RASGEF1B, RASL10A, RASL10B, RASSF1, RASSF4, RBAK, RBAK-RBAKDN, RBFOX2, RBM22, RBM3, RBMX2, RBMXL3, RBPJ, RCAN3, RCOR2, RDH8, RDM1, RDX, RECQL, RECQL4, REEP1, REEP3, REEP4, REL, RFC2, RFC4, RFC5, RFNG, RFPL2, RFPL4B, RFX2, RFX6, RFX8, RGL4, RGS10, RHEBL1, RHOB, RHOBTB1, RHOG, RHOH, RHOT2, RHOXF2B, RIBC1, RIBC2, RILP, RIMS4, RIOX2, RLF, RMI2, RNASE6, RNASEH2A, RNF11, RNF111, RNF113A, RNF130, RNF133, RNF139, RNF146, RNF157, RNF169, RNF2, RNF212, RNF216, RNF227, RNF25, RNF39, RNF6, RO60, ROCK2, ROGDI, RP1, RPAP1, RPL17, RPL19, RPL36, RPL36A, RPL36A-HNRNPH2, RPP25L, RPP30, RPS6KL1, RPUSD1, RRP15, RS1, RSF1, RSPH3, RTN1, RTN4, RUFY3, RUFY4, RUMY1, RUMY2, RUNDC3A, RUSF1, S100B, S1PR4, SAC3D1, SALL1, SAMD1, SAMD4A, SAPCD1, SASH3, SAXO1, SCAF8, SCAND3, SCARB2, SCG5, SCIMP, SCN2A, SCN2B, SCN5A, SCO2, SCOC, SDAD1, SDE2, SDR16C5, SEC22C, SEC23A, SEC24A, SEC31A, SEC31B, SEC61B, SEC61G, SEC63, SECISBP2L, SECTM1, SELENOO, SELPLG, SEMA3C, SEMA4D, SEPTIN1, SEPTIN14, SEPTIN7, SERINC1, SERINC3, SERP2, SERPINA3, SERPINA5, SERPINA6, SERPINB7, SERPINE1, SERPINF2, SERPINH1, SF3A2, SFT2D1, SGCZ, SGF29, SGK3, SGMS2, SGSM3, SGTA, SH2D1A, SH3GLB2, SH3PXD2B, SH3RF3, SHANK1, SHANK2, SHC1, SHCBP1L, SHISA3, SHISA4, SHISAL1, SHISAL2B, SHOC1, SHPK, SIGIRR, SIGLEC1, SIGLEC10, SIRPG, SIRT6, SIT1, SKIL, SLA, SLA2, SLAMF6, SLAMF8, SLC10A2, SLC11A2, SLC12A1, SLC15A3, SLC17A8, SLC18A3, SLC1A4, SLC1A6, SLC22A15, SLC22A3, SLC23A2, SLC24A3, SLC25A10, SLC25A14, SLC25A15, SLC25A23, SLC25A24, SLC25A28, SLC25A30, SLC25A35, SLC25A41, SLC25A45, SLC27A6, SLC29A3, SLC2A3, SLC2A8, SLC30A1, SLC30A10, SLC35A4, SLC35F2, SLC35F5, SLC37A3, SLC39A1, SLC39A10, SLC39A12, SLC39A6, SLC41A1, SLC43A2, SLC45A1, SLC48A1, SLC4A11, SLC52A1, SLC5A7, SLC60A2, SLC6A5, SLC7A1, SLC7A5, SLC9C2, SLC9D1, SLCO1C1, SLCO2B1, SLFN12L, SLFN13, SLITRK4, SLN, SLX1B, SMAD7, SMARCA1, SMIM34, SMIM45, SMO, SMOC1, SMYD2, SNAI3, SNPH, SNRNP25, SNRNP35, SNRPA, SNRPD3, SNRPF, SNX20, SNX9, SOCS1, SOCS5, SOWAHD, SOX17, SP140, SPAG8, SPAM1, SPANXN4, SPANXN5, SPATA31G1, SPATA31H1, SPATA33, SPATA9, SPC24, SPC25, SPDYE4, SPI1, SPINK8, SPMIP5, SPN, SPON1, SPOUT1, SPPL2B, SPRED1, SPRN, SPRY4, SPRYD7, SPTLC3, SQLE, SRA1, SRPK2, SRRD, SRRT, SRSF3, SS18L2, SSBP3, SSNA1, SSR4, SSTR4, SSTR5, SSU72L6, ST20-MTHFS, ST6GALNAC2, ST6GALNAC3, ST8SIA3, STAC3, STAP2, STARD3NL, STARD4, STEAP4, STIM2, STK24, STK31, STK33, STPG2, STRA8, STRN4, STX4, STX5, STXBP2, STXBP5, SUCLA2, SUCLG1, SUCNR1, SUCO, SUFU, SUGP1, SULT1A1, SULT1A3, SULT1E1, SUMF2, SUPT20H, SUPV3L1, SURF1, SURF2, SURF6, SUSD5, SUV39H1, SV2A, SVEP1, SYCE2, SYDE1, SYNC, SYNGR3, SYT16, SYT7, TAAR6, TAB2, TACC3, TAF11L12, TAF11L14, TAF1A, TAF1B, TAF5L, TAF9B, TALDO1, TAOK1, TAPBP, TAS2R38, TAS2R39, TASOR2, TBC1D10B, TBC1D10C, TBC1D14, TBC1D5, TBCE, TBL3, TBX19, TBX21, TBX5, TCEAL5, TCF12, TCL1A, TCL1B, TCN2, TCP1, TDP2, TEAD2, TEDC1, TEDC2, TEKTL1, TELO2, TEPSIN, TESMIN, TESPA1, TEX101, TEX12, TFCP2, TFEB, TFPI2, TFRC, TGFA, TGIF2LX, THAP1, THAP8, THNSL1, THOC6, THOP1, THSD1, THSD4, THSD7A, THYN1, TIFAB, TIGD3, TIGD4, TIGIT, TIMM13, TIMM44, TIPE2, TJP1, TK1, TLCD3B, TLL1, TLR1, TLX2, TM2D1, TM2D3, TM9SF1, TM9SF2, TMCO1, TMCO5A, TMED10, TMED2, TMED4, TMED5, TMED7-TICAM2, TMEFF1, TMEM100, TMEM106B, TMEM11, TMEM116, TMEM135, TMEM150B, TMEM181, TMEM184C, TMEM186, TMEM192, TMEM196, TMEM203, TMEM215, TMEM219, TMEM248, TMEM255B, TMEM266, TMEM278, TMEM33, TMEM38A, TMEM54, TMEM80, TMEM86B, TMEM87A, TMEM87B, TMEM9, TMEM98, TMOD3, TMPRSS12, TNF, TNFAIP6, TNFRSF13C, TNFRSF14, TNFRSF18, TNFRSF1B, TNFRSF9, TNFSF13B, TNMD, TNPO3, TNRC18, TOB2, TOMM20, TOMM20L, TOR2A, TOX, TP53, TP53BP1, TP53BP2, TP53I3, TP73, TPD52L1, TPK1, TPM3, TPPP2, TPPP3, TPRN, TPRX1, TRABD, TRAF2, TRAF3IP2, TRAM1, TRAM1L1, TRAPPC1, TRAPPC10, TRAPPC2B, TRAPPC2L, TREM2, TREX2, TRIM13, TRIM43B, TRIM46, TRIM49, TRIM49B, TRIM51, TRIM54, TRIM6, TRIM73, TRIM74, TRIOBP, TRIR, TRMO, TRMT61B, TRO, TRPV2, TRUB2, TSC22D2, TSFM, TSGA13, TSPAN13, TSPAN31, TSSC4, TTBK1, TTC21A, TTC24, TTC36, TTC9B, TTLL13, TTPAL, TTR, TUBA3C, TUBA3E, TUBB3, TUBB4B, TUSC1, TVP23C, TWF1, TXNDC12, TXNDC5, TYK2, TYMS, TYROBP, TYW1, TZMP1, UBA1, UBAC1, UBALD1, UBALD2, UBASH3A, UBE2I, UBE2Q2, UBE2V1, UBE3C, UBL4A, UBTD2, UBXN11, UBXN2A, UCHL5, UCK1, UCMA, UCP2, UFM1, ULBP3, UPK2, UQCRC1, URB2, URM1, USF1, USP20, USP32, USP34, USP45, USP8, UTP14C, UTP25, VAC14, VAMP2, VANGL1, VAT1L, VGLL3, VGLL4, VIPR1, VKORC1L1, VMA12, VMA21, VN1R4, VPREB1, VPS29, VPS33A, VPS4B, VSIG1, VSIR, VSTM5, VTA1, VWA8, WAS, WASHC1, WASHC2A, WBP4, WDR11, WDR24, WDR26, WDR3, WDR81, WDR83OS, WDR90, WDR97, WNK1, WNT3A, WRAP53, WT1, XAB2, XAGE2, XG, XKR7, XPA, XPOT, XRRA1, YAP1, YBX2, YJU2, YPEL3, YRDC, YWHAG, YWHAQ, ZACN, ZAP70, ZBED6, ZBED8L, ZBTB32, ZBTB41, ZBTB45, ZBTB47, ZBTB48, ZC3H11A, ZC3H12D, ZC3H13, ZCCHC24, ZCWPW1, ZDHHC12, ZDHHC8, ZER1, ZFAND3, ZFHX3, ZFP92, ZGLP1, ZHX1, ZHX3, ZIC2, ZIK1, ZKSCAN7, ZMAT4, ZMYM1, ZMYM2, ZMYM4, ZMYM5, ZMYND11, ZMYND15, ZMYND19, ZNF101, ZNF112, ZNF12, ZNF124, ZNF134, ZNF135, ZNF143, ZNF146, ZNF155, ZNF208, ZNF221, ZNF229, ZNF232, ZNF264, ZNF266, ZNF281, ZNF285, ZNF287, ZNF316, ZNF320, ZNF337, ZNF404, ZNF415, ZNF418, ZNF419, ZNF423, ZNF439, ZNF460, ZNF468, ZNF470, ZNF491, ZNF516, ZNF534, ZNF540, ZNF543, ZNF549, ZNF554, ZNF557, ZNF567, ZNF57, ZNF578, ZNF586, ZNF610, ZNF611, ZNF614, ZNF615, ZNF623, ZNF624, ZNF626, ZNF627, ZNF660, ZNF676, ZNF678, ZNF680, ZNF683, ZNF688, ZNF696, ZNF701, ZNF710, ZNF724, ZNF728, ZNF730, ZNF735, ZNF737, ZNF770, ZNF772, ZNF773, ZNF776, ZNF780A, ZNF790, ZNF804B, ZNF805, ZNF813, ZNF835, ZNF845, ZNF860, ZNF880, ZNF888, ZNF98, ZNF99, ZP1, ZSCAN1, ZWINT, ZYG11B

Column: mmc7.xlsx-Sheet1-Supplementary_Table_S6_The_single_factor_Cox_analysis_results_s_for_the_19_prognosis_genes_related_to_HIF-1
Genes (19): AKTIP, ANGPT2, ARNT, CAMK2N2, EGFR, EGLN1, ELOB, ENOX1, HIF1A, HK2, IFNG, IGF1R, MAP2K1, MAP2K2, PDK1, PIK3R2, PRKCB, SERPINE1, TFRC
